Gene lists read by software from the paper's tables and supplementary files (Rummagene). Names were converted to human gene symbols, whatever the organism studied; row order is not kept.

Genes (8): BLTP1, C1orf21, KIRREL1, LHX3, LRP2, SBSPON, SESN3, TBPL1
Column: iyab081.nxml--Human_ortholog
Caption: that were highly associated with the variation of DA neurons in the PPL1 cluster (**Table 1**)  Top candidate genesC1orf21SBSPONLRP2TBPL1KIRRELKIAA1109SESN3LHX3

Paper: PMC8864742
